Source: Rummagene, which extracts columns of genes from supplementary tables. Genes are given as human symbols even where the study used another organism, and not in the table's order.

Genes (7): DPYSL3, LBX1, MYOD1, IRX4, ELAVL2, CACNA1A, ROBO1
Column: CAS-111-1407-s001.docx-2-Gene
Caption: Full information is provided in the Supporting Materials and Methods (Data **S1**)  Click here for additional data file

Paper: PMC7156782
